Paper: PMC8517100
Gene lists read by software from the paper's tables and supplementary files (Rummagene). Names were converted to human gene symbols, whatever the organism studied; row order is not kept.

Column: mmc2.xlsx-Table_S4-Table_S4_List_of_primers_used_fo_qPCR_or_PCR_analysis_of_the_abundance_of_the_elements_of_pLKO_vectors
Caption: sgRNAs for each gene (designated as 1 and 2; the sequences are presented in **Table S5**)  Data S1. Tables S3–S6
Genes (32): ACTB, ARPP19, AURKA, AURKB, BBC3, BIRC5, BUB1, BUB1B, BUB3, CDCA8, CDK1, CDK2, CDKN1A, CENPE, CHEK1, CHEK2, EEF2, EIF2AK2, GADD45A, H3-3B, MAD2L1, MDM2, MDM4, OAS1, PLK1, PMAIP1, RPRM, SFN, SNRPD3, TBP, VPS4A, VPS4B
